Paper: PMC6680410
Gene lists read by software from the paper's tables and supplementary files (Rummagene). Names were converted to human gene symbols, whatever the organism studied; row order is not kept.

Column: animals-09-00442.nxml--Gene
Caption: (CSN2) (Spot 418 and 422), and alpha S1 casein (CSN1S1)) (Spot 425 and 208887)) (**Table 2**)  List of differently expressed proteins (≥2-fold or ≤0.5-fold) in isolated MECsH/LHSPB1GRP-78LDH-BMDH1ANXA1CK-7GAPDHPHBCSN2CSN1S1
Genes (10): ACTB ANXA1 CSN1S1 CSN2 GAPDH HSPB1 KRT7 LDHB MDH1 PHB1

Column: animals-09-00442.nxml--Protein_Name
Genes (9): ANXA1 CSN1S1 CSN2 GAPDH HSPB1 KRT7 LDHB MDH1 PHB1
